Paper: PMC6635716
Source: Rummagene, which extracts columns of genes from supplementary tables. Genes are given as human symbols even where the study used another organism, and not in the table's order.

Column: ceo-2018-00472.nxml--Name
Caption: according to the manufacturer’s instructions. To obtain primer sequences, we referred to previous studies (**Table 1**)  Primer sequences used for real-time PCRAQP1AQP2AQP3AQP4AQP5AQP6AQP8AQP10β-Actin
Genes (8): AQP1, AQP10, AQP2, AQP3, AQP4, AQP5, AQP6, AQP8
